Paper: PMC5222579
Gene lists read by software from the paper's tables and supplementary files (Rummagene). Names were converted to human gene symbols, whatever the organism studied; row order is not kept.

Column: v1.xml-Table_1-gene_name
Genes (12): ACTB, ANXA1, CFL1, CLC, GAPDH, H4C1, PFN1, PRG2, PRG3, RNASE2, RNASE3, S100A9
